Paper: PMC5845143
Source: Rummagene, which extracts columns of genes from supplementary tables. Genes are given as human symbols even where the study used another organism, and not in the table's order.

Column: 13287_2018_797_MOESM1_ESM.docx-0-T
Caption: culture, cells were evaluated for transient changes in expression of key mesodermal markers (T, MIXL**1**)  Table S1. Presenting source of probe/primers for real-time PCR (18s RNA is control). (DOCX 14 kb)
Genes (6): FOXA2, NOG, CDX2, SHH, MIXL1, NOTO
